Paper: PMC9785573
Gene lists read by software from the paper's tables and supplementary files (Rummagene). Names were converted to human gene symbols, whatever the organism studied; row order is not kept.

Column: 2317-6385-eins-21-eAO0117.nxml--Unnamed_0
Caption: a positivity rate of 62.7%. CD13 and CD33 accounted for 33% and 26%, respectively. **Table 4**  Rate of positivity of expression of markers in B-cell ALL and T-cell ALLFemaleCases/total (%)CD13CD33CD34CD45CD10CD20CD38CD19CD66cCD2CD7CD117CD3cytCD3memCD4CD8CD5CD1a
Genes (14): MME, CD19, CEACAM6, CD5, CD4, ANPEP, CD2, KIT, CD38, CD33, PTPRC, CD34, CD8A, CD7
